Paper: PMC2644762
Gene lists read by software from the paper's tables and supplementary files (Rummagene). Names were converted to human gene symbols, whatever the organism studied; row order is not kept.

Column: pone.0004582.s008.xls-Sheet1-Table_S8_PCR_primers_used_to_amplify_candidate_genes_on_16p11_2
Caption: M13 Forward and Reverse Tails added to each primer to facilitate high-throughput DNA sequencing (**Table S8**)  PCR primers used to amplify candidate genes on 16p11.2(0.11 MB XLS)  Click here for additional data file
Genes (8): HIRIP3, TAOK2, MAPK3, SEZ6L2, MAZ, DOC2A, PPP4C, ALDOA

Column: pone.0004582.s002.xls-Genes-Unnamed_0
Caption: (NM_003586.2), HIRIP3 (NM_003609.2), MAPK3 (NM_002746.2), MAZ (NM_002383.2), PPP4C (NM_002720.1), SEZ6L2 (NM_201575.2), and TAOK2 (NM_004783.2) (**Table S2**)  Candidate 16p11.2 genes selected for mutation analyses(0.14 MB XLS)  Click here for additional data file
Genes (7): MAZ, MAPK3, DOC2A, TAOK2, SEZ6L2, HIRIP3, PPP4C
